Gene lists read by software from the paper's tables and supplementary files (Rummagene). Names were converted to human gene symbols, whatever the organism studied; row order is not kept.

Genes (12): YTHDF1 CCN1 METTL14 FTO IGF1 IGF1R ALKBH5 YTHDF2 WTAP IGF2 IGF2R METTL3
Column: Table1.xlsx-Sheet1-Supplementary_Table_S1_RT-qPCR_Primers

Paper: PMC12443581
